Paper: PMC5504166
Source: Rummagene, which extracts columns of genes from supplementary tables. Genes are given as human symbols even where the study used another organism, and not in the table's order.

Column: fphar-08-00456.nxml--Gene_name
Caption: Table **2**  The dock score of seven protein targetsMAPK1CCL2ARPPARγPTGS2ESR1F2
Genes (6): F2 PTGS2 AR MAPK1 CCL2 ESR1
